Paper: PMC8287618
Source: Rummagene, which extracts columns of genes from supplementary tables. Genes are given as human symbols even where the study used another organism, and not in the table's order.

Column: jitc-2021-002417supp001.xlsx-Table_S1-T_cell-inflammation_cluster
Genes (8): C12orf57 C2 C3 C4A C5 C6 C7 C9
